Paper: PMC4976141
Gene lists read by software from the paper's tables and supplementary files (Rummagene). Names were converted to human gene symbols, whatever the organism studied; row order is not kept.

Column: ncomms12351-s2.xlsx-miR371_target_list-miR-371_targets_screened
Caption: Supplementary Data 1miR mimic screen hits in PC9 cells
Genes (22): ATP2A2, ATP6V1E1, ATP6V1G3, COLGALT1, FGFR1, GABBR2, GDE1, GRIA4, HMOX1, KIR2DL3, LDLRAD2, MIGA2, PLCB4, PRDX6, SLC37A2, STX12, TOMM20, WDR19, WNT7B, ZNF213, ZNF517, ZNF576

Column: ncomms12351-s2.xlsx-miR371_target_list-miR-371_targets_not_screened
Caption: Supplementary Data 1miR mimic screen hits in PC9 cells
Genes (15): BCLAF3, FCRL5, GALNT17, LOXL4, PFN4, PIGK, PLD6, REM2, SRXN1, TLN2, TPK1, UHRF1, WDR33, ZBTB20, ZKSCAN8

Column: ncomms12351-s2.xlsx-miR371_target_list-miR-548n_targets
Caption: Supplementary Data 1miR mimic screen hits in PC9 cells
Genes (29): ABCA8, ABI3BP, AQP3, AUTS2, CPS1, DCK, DPP8, DSCC1, ERO1B, FAM135A, FBXO25, KCTD5, LYZL2, MCM6, MYLIP, PPEF2, PTPRG, RGS2, RP2, SACS, SCML1, SLC2A3, SLC7A7, SMARCE1, TIAM2, USP44, ZMYM2, ZNF107, ZNF326

Column: ncomms12351-s2.xlsx-siRNA_miniscreen_mir371_548n-Unnamed_28
Caption: Supplementary Data 1miR mimic screen hits in PC9 cells
Genes (37): ABCA8, AQP3, ATP2A2, ATP6V1E1, ATP6V1G3, AUTS2, COLGALT1, DSCC1, FBXO25, FGFR1, GABBR2, GDE1, GRIA4, HMOX1, LDLRAD2, MCM6, MIGA2, MYLIP, PLCB4, PRDX6, RGS2, SCML1, SLC2A3, SLC37A2, SLC7A7, SMARCE1, STX12, TIAM2, TOMM20, USP44, WDR19, WNT7B, ZMYM2, ZNF213, ZNF326, ZNF517, ZNF576

Column: ncomms12351-s2.xlsx-siRNA_miniscreen_miR371_targets-Gene; ncomms12351-s2.xlsx-siRNA_miniscreen_final_table-Unnamed_0
Caption: Supplementary Data 1miR mimic screen hits in PC9 cells
Genes (21): ATP2A2, ATP6V1E1, ATP6V1G3, COLGALT1, FGFR1, GABBR2, GDE1, GRIA4, HMOX1, LDLRAD2, MIGA2, PLCB4, PRDX6, SLC37A2, STX12, TOMM20, WDR19, WNT7B, ZNF213, ZNF517, ZNF576

Column: ncomms12351-s5.xlsx-Supplementary_Data_4-Supplementary_Data_4_Related_to_Figure_2_siRNA_screen_of_miR-371_targets
Caption: Supplementary Data 4siRNA screen of miR-371 targets
Genes (20): ATP2A2, ATP6V1E1, ATP6V1G3, COLGALT1, FGFR1, GABBR2, GDE1, GRIA4, HMOX1, LDLRAD2, MIGA2, PRDX6, SLC37A2, STX12, TOMM20, WDR19, WNT7B, ZNF213, ZNF517, ZNF576
